Paper: PMC12580093
Source: Rummagene, which extracts columns of genes from supplementary tables. Genes are given as human symbols even where the study used another organism, and not in the table's order.

Column: fonc-15-1592441.nxml-Table_1-Gene
Genes (7): ACTB ANXA1 CDCA7 GPNMB LGALS1 STAP1 TIMP1
